Paper: PMC11370281
Source: Rummagene, which extracts columns of genes from supplementary tables. Genes are given as human symbols even where the study used another organism, and not in the table's order.

Column: 13059_2024_3377_MOESM3_ESM.xlsx-G4_mutant_clone_2_vs_WT-Unnamed_6
Genes (1581): ABCA13, ABCB10, ABCC9, ABHD18, ABL2, ACACB, ACADSB, ACAP1, ACAT2, ACE, ACSM3, ACSS1, ACTA2, ACTR6, ADAM22, ADAM9, ADAMTS10, ADAMTS3, ADAMTS4, ADAMTS9, ADAT2, ADCY10, ADD2, ADGRB3, ADGRL1, ADGRL3, ADIPOR1, ADISSP, ADK, ADSS2, AFDN, AFF2, AFG2A, AFM, AFP, AGAP6, AGTPBP1, AHCTF1, AIG1, AKAP17A, AKAP7, AKR1B1, AKR1C1, AKR1C2, AKR1C3, ALB, ALCAM, ALDH1A1, ALDH1L1, ALDH9A1, ALG14, ALKBH2, ALPK1, ALX1, AMBN, AMD1, AMER1, AMIGO1, ANAPC10, ANGPTL4, ANK3, ANKRD13C, ANKRD28, ANKRD30A, ANKRD37, ANKRD50, ANKRD62, ANP32E, ANPEP, ANXA7, AP1AR, APH1B, APLNR, APLP2, APOOL, AREG, ARHGAP15, ARHGAP18, ARHGAP22, ARID1B, ARL1, ARL13B, ARMC2, ARRDC3, ARSG, ASB13, ASB9, ASCC1, ASCC3, ASF1A, ASMT, ASMTL, ASPM, ATF1, ATP1B1, ATP23, ATP2B1, ATP7A, ATP7B, ATXN7L3B, AXDND1, AZI2, B3GALNT1, B3GALNT2, B3GAT1, B4GALNT4, B4GALT6, BACE2, BAIAP2L1, BAP1, BAZ2A, BCHE, BCKDHB, BCL2, BCL2A1, BCL7A, BCLAF1, BCOR, BDP1, BEND3, BEND6, BLACAT1, BLMH, BLTP3B, BLZF1, BMP2, BPNT1, BRINP3, BRIX1, BROX, BRPF1, BSN, BSPRY, BTNL9, BZW2, C10orf105, C12orf56, C12orf75, C1orf116, C1orf198, C1orf53, C1orf74, C21orf91, C3orf52, C6orf120, C6orf52, C7orf33, C8orf88, CA12, CA14, CAB39L, CABP4, CACNA1I, CACYBP, CADPS2, CAMK1, CAMK2G, CAND1, CAND2, CAPN6, CAPN7, CAPRIN1, CAPS2, CARD11, CARM1, CASK, CASP8AP2, CAT, CATSPERB, CAV2, CBFA2T3, CCAR1, CCDC112, CCDC120, CCDC138, CCDC148, CCDC169, CCDC59, CCDC85C, CCDC86, CCDC88A, CCL24, CCL26, CCN1, CCNC, CCNO, CCR8, CCSAP, CCT2, CD109, CD200R1, CD320, CD3G, CD4, CD46, CD55, CD7, CD96, CD99, CDC14A, CDC42BPA, CDC50A, CDC73, CDCA7, CDH18, CDHR1, CDK17, CDK6, CDKL1, CDKN1C, CECR2, CENPF, CENPL, CENPW, CEP170, CEP170B, CEP290, CEP350, CEP41, CEP43, CEP57L1, CEP83, CEP85L, CERCAM, CERS6, CFAP221, CFAP54, CFH, CGA, CHCHD4, CHDH, CHM, CHML, CHORDC1, CHPT1, CHST15, CILP, CISD1, CITED1, CLASP2, CLCN2, CLDN11, CLEC2B, CLYBL, CMC1, CMSS1, CMTM6, CNKSR3, CNN1, CNOT2, CNR1, CNRIP1, CNTF, CNTN3, COA6, COBL, COBLL1, COL15A1, COL21A1, COL3A1, COL5A2, COLGALT2, COQ3, COX20, COX6B2, COX7B2, CPLX1, CPNE3, CPSF6, CPVL, CPZ, CRB2, CRISP2, CRISP3, CRTAP, CRY1, CRY2, CRYAB, CRYBA2, CRYL1, CS, CSPG5, CSTF2T, CTAG2, CTDSPL, CTNNB1, CTSC, CTSV, CTXN1, CWC22, CXCL8, CXCR3, CYB5R2, CYFIP2, CYP27B1, CYP2S1, CYP4V2, CYP51A1, DACH1, DCAF4L2, DCAF6, DCBLD1, DCHS2, DCPH1, DCTN4, DDAH1, DDIT4, DDN, DDR2, DDX21, DDX31, DDX50, DDX53, DENND1B, DEPDC1B, DEPDC4, DES, DESI2, DEUP1, DGAT2, DGKA, DHH, DHRSX, DHX30, DHX9, DIAPH2, DIMT1, DISP1, DIXDC1, DLX4, DNA2, DNAH14, DNAJC12, DNAJC2, DNAJC24, DNTTIP2, DOK3, DOP1A, DPPA4, DRC8, DSG2, DSG3, DST, DTD2, DUS4L-BCAP29, DUSP7, DYNC1I1, DYNC1LI1, DYRK2, DYSF, E2F5, E2F7, EAF1, EBLN1, EBPL, ECD, ECHDC1, ECPAS, EDEM3, EEA1, EEF1AKMT1, EEIG2, EFCAB10, EFHD1, EFNA1, EGF, EGFL7, EGLN1, EGR2, EGR3, EIF1AX, EIF2D, EIF4B, EIF4E, EIF4E3, EIF4EBP2, ELFN1, ELK3, ELK4, ELMO1, ELOVL2, ELP4, ENAH, ENPEP, ENPP3, ENTHD1, ENTPD3, EPB41L2, EPCAM, EPRS1, EPSTI1, EPX, ERCC6, ERCC6L, EREG, ERMARD, ERO1B, ERVH48-1, ERVMER34-1, ESF1, ESPL1, ESPNL, ETS1, ETS2, ETV5, EXOC1L, EXOC8, EXOSC7, EYS, F2RL3, FAM110B, FAM117B, FAM120B, FAM124B, FAM135A, FAM174A, FAM178B, FAM184A, FAM216A, FAM234B, FAM241A, FAM241B, FAM24B, FAM47E, FAM78B, FAM81B, FAM86B1, FAM86B2, FANCD2, FAS, FASLG, FASN, FBXL2, FBXL4, FBXO27, FBXO30, FBXO45, FBXO5, FDX1, FDXACB1, FER, FGD4, FGF2, FGF8, FGFR4, FGFRL1, FGL1, FH, FHL1, FIRRM, FJX1, FKBP5, FLACC1, FLVCR1, FMN2, FMNL1, FN1, FNDC10, FNDC3B, FOSL1, FOXG1, FSAF1, FSBP, FSTL5, FUBP1, FXN, FZD9, GABBR2, GABRG1, GABRG2, GADL1, GAGE1, GAGE2A, GAL, GAL3ST2, GALNT2, GALNTL6, GARNL3, GAS2L3, GASK1B, GATA2, GCA, GCFC2, GCSH, GDF2, GEMIN2, GEMIN5, GET1, GGPS1, GINM1, GJA3, GJB7, GJC2, GLB1L3, GLIPR2, GLO1, GLTP, GLUD2, GLUL, GNAO1, GNPAT, GOLGA4, GOLGA6L10, GOLGA6L9, GOLIM4, GOPC, GPATCH2, GPD1L, GPR141, GPR160, GPR161, GPR183, GPR63, GPRIN1, GRAMD4, GRAP2, GRB10, GRID1, GRK3, GSTA4, GTF2H2, GTF2H5, GTF3C6, GTPBP6, GTSF1, GXYLT2, H1-3, H1-4, H3-3A, HACD2, HACE1, HAND2, HBB, HBS1L, HDAC2, HDAC4, HDAC7, HDDC2, HDHD5, HEATR1, HERC4, HES1, HHEX, HHIPL2, HIGD1A, HINT3, HK1, HK2, HLA-C, HLA-DOB, HLA-DPA1, HLA-DPB1, HMCN1, HMGB3, HMGCR, HMGN1, HMGN5, HNRNPA1L3, HNRNPDL, HNRNPU, HOMER1, HOXC10, HOXC6, HSD17B1, HSD17B7, HSD3B7, HSF2, HSP90B1, HSPA4L, HSPG2, IARS2, IBTK, ICOSLG, IDI1, IDO1, IER5L, IFIH1, IGF1, IGF2BP2, IGFBP4, IGFL2, IGSF11, IGSF8, IGSF9, IKBIP, IKZF3, IL15RA, IL17RB, IL1RAP, IL23A, IL33R, IL3RA, IL7, IL9R, IMMP2L, IMPA2, IMPACT, INKA1, INTS10, INTS13, INTS7, IPMK, IPO4, IPO9, IQUB, IRAK1BP1, ISCU, ITGA4, ITGAX, ITGB1, ITM2A, ITPR1, ITPRIPL1, IVNS1ABP, JAG2, JAM3, JMJD1C, KAT2A, KAT6B, KATNA1, KBTBD6, KCNC4, KCNE3, KCNH2, KCNH4, KCNJ16, KCNJ8, KCNK1, KCNK2, KCNMB4, KCNT2, KCTD12, KCTD3, KDM5B, KIAA0930, KIAA1143, KICS2, KIF14, KIF15, KIF1A, KIF21A, KIF21B, KIF2A, KIF4A, KIF7, KLHL12, KLHL20, KLHL6, KLHL8, KLK13, KLRF1, KPNA3, KPNA5, KREMEN2, KRR1, KTN1, KYNU, L3HYPDH, LALBA, LAMA4, LARP1B, LARS2, LATS1, LBR, LCA5L, LCNL1, LCP2, LDLRAD3, LDOC1, LEMD3, LEPR, LIMD1, LIN28B, LIN9, LIPT1, LIPT2, LITAF, LIX1, LLPH, LMBRD1, LMO2, LMO7, LPAR6, LRATD1, LRCH2, LRFN4, LRP11, LRP5, LRP6, LRP8, LRRC20, LRRC69, LRRC8C, LRRFIP2, LRRK2, LSM3, LSM6, LTA4H, LTV1, LVRN, LYAR, LYPD3, LYPLAL1, LYRM7, LYST, LZTFL1, MAEL, MAGEA1, MAGEA4, MAGEB1, MAGEB2, MAGI1, MAGOHB, MANEA, MANEAL, MAP3K21, MAP3K7, MAP4, MAP4K1, MAP7D3, MAPK8, MARCHF1, MARCHF8, MARCKS, MAST1, MATK, MBNL1, MBOAT1, MBOAT2, MCM9, MCUB, MDN1, ME1, MED13L, MED23, MED30, MEIOB, MERTK, MESP1, MESP2, MET, METAP2, METTL13, METTL18, METTL25, MEX3A, MEX3C, MEX3D, MIA3, MICU3, MINPP1, MIOS, MIX23, MKRN2, MLC1, MMAB, MOCS1, MORC1, MPC1, MPC2, MPZL1, MRAS, MRGBP, MRPL42, MRPS25, MRPS9, MS4A2, MS4A3, MS4A4A, MT1E, MTDH, MTERF2, MTHFD1L, MTO1, MTR, MTREX, MTTP, MUC1, MUC15, MUC19, MVK, MXRA8, MYB, MYC, MYL7, MYO16, MYO1F, MYO1H, MYO6, MZT1, NACA, NACA2, NACC2, NALF1, NANOS1, NAT10, NAV1, NBL1, NBPF3, NCAM2, NCK2, NDN, NDUFA12, NDUFA5, NDUFAF4, NEDD1, NEFH, NEK2, NEK3, NEK4, NEK7, NFAM1, NFATC4, NFIA, NGLY1, NIBAN2, NIP7, NIPA1, NKTR, NKX3-2, NLN, NMUR1, NOC3L, NOPCHAP1, NOTUM, NOXRED1, NPC1L1, NPW, NR1D2, NR2C1, NR5A2, NR6A1, NRROS, NSL1, NSMCE2, NT5DC1, NTPCR, NTS, NUAK2, NUCKS1, NUDT11, NUDT7, NUDT8, NUF2, NUP107, NUP133, NUP210, NUP37, NUP54, NUS1, NVL, NXPH4, NYNRIN, ODC1, ODF2L, ODR4, OGFRL1, ONECUT3, OOSP2, OR2W3, ORC3, OSBPL8, OSR2, OTOG, OTUD6B, OXNAD1, OXSM, OXSR1, OXTR, P2RX5, P2RX7, P2RY1, P2RY11, P2RY8, P4HA1, P4HTM, PA2G4, PABPC4L, PACC1, PACSIN3, PAGE1, PAGE2, PAGE2B, PAIP2B, PAK1, PAK2, PALM3, PARD6G, PARP1, PARP15, PARPBP, PAXBP1, PBX4, PC, PCBP2, PCDH10, PCDH9, PCDHGA1, PCDHGA2, PCDHGA8, PCSK9, PDCD1, PDE1A, PDE3B, PDE4DIP, PDE7A, PDGFB, PDSS1, PEBP1, PECAM1, PER2, PERCC1, PEX2, PEX3, PEX7, PFDN5, PFKFB2, PGAP1, PGAP4, PGBD4, PGM2L1, PGR, PHF10, PHIP, PIEZO2, PIMREG, PINLYP, PKD2, PKIB, PKN2, PKP2, PKP4, PLA2G2A, PLA2G3, PLA2G4A, PLAAT1, PLBD1, PLCD1, PLCXD1, PLIN2, PLOD2, PLPP3, PLPPR3, PLSCR4, PLVAP, PLXDC2, PLXNB1, PLXNC1, PLXND1, PM20D2, PMS1, PNISR, PNMA3, PNMA6A, PNPT1, POFUT4, POGK, POLR1F, POLR3A, POLR3G, POMGNT2, POPDC3, POU3F2, PPA1, PPFIA4, PPFIBP2, PPIL4, PPM1E, PPM1H, PPP1R12A, PPP1R15B, PPP1R1B, PPP1R26, PPP1R27, PPP1R3G, PPP2R3B, PPP2R5A, PRDM4, PRDM9, PRDX6, PRELID3A, PREP, PREX2, PRICKLE1, PRIM1, PRKAR2A, PRKCH, PRMT3, PRMT5, PRPF3, PRPF38B, PRPS2, PRR16, PRR35, PRRC2C, PRSS57, PRSS8, PRXL2A, PRXL2B, PSEN2, PSTK, PTBP2, PTGDS, PTGER3, PTGES3, PTGES3L, PTGS2, PTH2R, PTHLH, PTK7, PTMA, PTPN20, PTPN6, PTPN7, PTPRB, PTPRR, PTPRZ1, PUS7, PUS7L, PWP1, PWP2, QKI, QRSL1, R3HDM1, RAB29, RAB37, RAB40B, RAB4A, RAB5A, RAB8B, RAD18, RAD21L1, RADIL, RADX, RALGPS2, RAP1GAP2, RAP2B, RARG, RARS2, RASAL2, RASGEF1A, RASSF6, RBBP5, RBMS2, RCN2, RCOR3, REC8, REEP3, RETREG1, REV3L, RFK, RGL3, RGS10, RGS18, RGS2, RHAG, RHOB, RHOXF2B, RIDA, RIOK1, RIPOR2, RLIG1, RNASET2, RND3, RNF157, RNF182, RNF2, RNF217, RNGTT, RNLS, RO60, ROBO1, ROBO2, RPF2, RPIA, RPL39L, RPS6KA2, RPSA2, RPUSD3, RRAS2, RRP15, RRP1B, RTKN, RTKN2, RTL8B, RTN4IP1, RUFY2, RUMY1, RUMY3, RUMY4, RUNX2, RWDD1, RWDD3, RXFP1, RXYLT1, RYBP, RYR1, RYR2, S100A14, S1PR3, SACM1L, SACS, SALL2, SAMD4A, SAMSN1, SART3, SATB1, SATB2, SBDS, SC5D, SCAF8, SCARB1, SCCPDH, SCN2A, SCYL2, SDCCAG8, SDE2, SDHAF4, SEC14L6, SEC22C, SEC63, SEH1L, SELENOP, SEMA4F, SENP6, SENP8, SEPTIN14, SEPTIN4, SERPINB5, SERPINB9, SERPINI1, SESN3, SETD2, SETD3, SETD5, SETMAR, SFN, SGCG, SGMS1, SGO1, SGPP1, SH3PXD2A, SH3PXD2B, SH3TC2, SHD, SHPRH, SIGLEC10, SIGLEC12, SIRT1, SIX1, SIX4, SKA3, SKIL, SKP2, SLC11A2, SLC13A4, SLC16A3, SLC16A6, SLC16A9, SLC18A2, SLC18B1, SLC19A1, SLC19A2, SLC22A15, SLC24A2, SLC25A15, SLC25A23, SLC25A3, SLC25A32, SLC25A43, SLC25A6, SLC26A1, SLC27A6, SLC2A13, SLC2A3, SLC30A1, SLC35A1, SLC38A5, SLC39A10, SLC39A14, SLC41A1, SLC46A3, SLC5A6, SLC6A19, SLC6A6, SLC9B2, SLCO4A1, SLCO4C1, SMAGP, SMAP1, SMARCA1, SMARCA4, SMARCC1, SMG7, SMIM10L2B, SMIM8, SMPDL3A, SMYD2, SNAPC1, SNCA, SNRPE, SNRPF, SNRPN, SNTA1, SNX16, SNX3, SOAT1, SOCS5, SOD2, SOHLH2, SOSTDC1, SOX18, SOX21, SOX5, SOX6, SP1, SP8, SPAG1, SPAG16, SPAG17, SPANXB1, SPARC, SPATA20, SPIN4, SPIRE1, SPMIP3, SPMIP5, SPRED1, SPRTN, SPRY3, SPRY4, SPRYD7, SPTA1, SPTBN2, SREK1IP1, SRFBP1, SRM, SRP9, SRRM1, SSX1, SSX3, ST8SIA4, STAB1, STAP1, STARD5, STAT5A, STEAP1, STEAP3, STING1, STK39, STMN3, STOX1, STRADB, STT3B, STX6, STYK1, STYX, SUCNR1, SUGCT, SUPV3L1, SYN3, SYNCRIP, SYNJ2, SYT1, SYT10, SYTL1, TAB2, TADA1, TAF1A, TAF4B, TAF5L, TAP2, TARBP1, TATDN2, TATDN3, TBC1D12, TBC1D32, TBC1D4, TBC1D5, TBCA, TBX15, TC2N, TCERG1, TCP1, TDG, TDO2, TDRD5, TEF, TENT5A, TENT5D, TERT, TESK2, TESMIN, TESPA1, TET1, TEX15, TFAM, TFAP4, TFB1M, TFB2M, TFCP2, TGS1, THAP1, THAP4, THOC1, THUMPD1, THUMPD2, THUMPD3, TIMM17A, TIMM23, TIMM23B, TIMP3, TIPRL, TJP3, TLCD4, TLE2, TLE4, TLR5, TLX1, TMBIM4, TMCC2, TMCO1, TMEM106B, TMEM108, TMEM144, TMEM14A, TMEM156, TMEM158, TMEM170B, TMEM181, TMEM183A, TMEM184A, TMEM209, TMEM237, TMEM254, TMEM37, TMEM43, TMEM45A, TMEM52, TMEM97, TMPO, TMPRSS4, TMTC2, TMTC3, TNFRSF8, TNFSF13B, TNS4, TOB1, TOMM20, TOP2B, TOR1AIP1, TOR1AIP2, TOR3A, TOX, TPD52, TPD52L1, TPK1, TPM2, TPR, TRAF3IP2, TRAF5, TRAM1L1, TRDN, TRIB2, TRIM58, TRMT11, TRMT5, TRNT1, TRPM2, TRPM6, TSEN15, TSEN2, TSLP, TSNAX, TSPAN14, TSPYL1, TSPYL6, TTC13, TTC28, TTC39B, TTK, TTLL3, TTYH3, TUBA3C, TUBB6, TUBE1, TULP4, TWIST1, TXNDC2, TXNRD1, UAP1, UBE2D1, UBE2J1, UBE2N, UBE2T, UBE2V2, UBE3D, UBP1, UBXN8, UCHL5, UCK2, UCN2, UFL1, UMAD1, UNC13A, UNC5CL, UNG, UQCC6, URB2, USP15, USP18, USP25, USP44, USP45, UTP14A, UTP20, UTP25, UTRN, VAMP4, VAMP7, VAV3, VDAC2, VDR, VEZT, VGLL3, VIL1, VKORC1L1, VLDLR, VPS26A, VPS36, VRK2, VTA1, WASHC4, WASHC5, WDR12, WDR27, WDR3, WDR35, WDR4, WDR43, WDR89, WNK2, WNT5B, WSCD2, WTAP, XCL1, XIRP1, XKR8, XPC, XPOT, XYLB, YBX3, YEATS4, YES1, YOD1, YY2, ZBED1, ZBED6, ZBTB10, ZBTB18, ZBTB2, ZBTB24, ZBTB37, ZBTB41, ZC2HC1A, ZCCHC2, ZCCHC24, ZCCHC9, ZDHHC15, ZDHHC17, ZDHHC20, ZFAND4, ZFHX4, ZFP1, ZFP30, ZFP57, ZFP69B, ZFP82, ZFPM2, ZFR2, ZGLP1, ZHX1, ZIC2, ZIC5, ZMYM2, ZNF107, ZNF124, ZNF138, ZNF197, ZNF208, ZNF22, ZNF239, ZNF25, ZNF253, ZNF257, ZNF275, ZNF281, ZNF287, ZNF292, ZNF318, ZNF32, ZNF345, ZNF35, ZNF350, ZNF354A, ZNF354B, ZNF354C, ZNF385D, ZNF391, ZNF419, ZNF420, ZNF43, ZNF431, ZNF433, ZNF44, ZNF442, ZNF443, ZNF467, ZNF483, ZNF485, ZNF486, ZNF493, ZNF496, ZNF501, ZNF527, ZNF534, ZNF540, ZNF549, ZNF563, ZNF569, ZNF570, ZNF571, ZNF573, ZNF582, ZNF597, ZNF606, ZNF607, ZNF621, ZNF626, ZNF630, ZNF639, ZNF66, ZNF669, ZNF670, ZNF675, ZNF677, ZNF678, ZNF680, ZNF681, ZNF695, ZNF708, ZNF71, ZNF711, ZNF714, ZNF718, ZNF724, ZNF726, ZNF728, ZNF730, ZNF736, ZNF737, ZNF738, ZNF790, ZNF804A, ZNF835, ZNF844, ZNF85, ZNF850, ZNF875, ZNF878, ZNF879, ZNF880, ZNF90, ZNF91, ZNF93, ZNG1E, ZNRF3, ZUP1, ZWINT, ZYG11A, ZZZ3
